Paper: PMC4530204
Gene lists read by software from the paper's tables and supplementary files (Rummagene). Names were converted to human gene symbols, whatever the organism studied; row order is not kept.

Column: leu2015107x5.xls-filtered-variants_reseq_cosmic-gene
Caption: Click here for additional data file
Genes (49): H3C7 GDPD2 NOTCH1 PTEN TP53 PTPN11 ERCC4 KRAS JAK3 DNTT TET2 RB1 FN1 BCL3 OLIG2 RICTOR GNAQ NUMA1 PIK3CB ZNF516 IKBKB PRDM5 KDM5A JAK1 USP9X RPS6KB2 PRDM6 CREBBP NSD2 SF3B1 RAPGEF2 TLX3 ATM FLT3 JAK2 NDC80 MAGI1 ETV1 SYK PAX7 PRDM14 SETDB1 NRAS HSPA2 GATA1 FBXL7 TRRAP MAP3K3 PTCH1

Column: leu2015107x4.xls-gene_patient_matrix_v7_cds_300-HGNC
Caption: Click here for additional data file
Genes (59): TET2 PTCH1 USP9X JAK2 IKBKB PTEN H3C7 IKZF2 FN1 BCL3 KDM5A GATA1 IL7R FBXL7 PRDM14 SYK DNTT CREBBP CRLF2 HLA-C SF3B1 NF1 PRDM9 PRDM13 NOTCH1 ERCC4 KRAS TRRAP GDPD2 ATM NRAS PRDM5 PAX7 RAPGEF2 TLX3 GNAQ FLT3 RB1 IKZF1 TP53 NSD2 OLIG2 ZNF516 JAK3 RICTOR ETV1 PIK3CB RPS6KB2 NDC80 MAGI1 PTPN11 GCNT2 NUMA1 SETDB1 MAP3K3 HSPA2 PRPS1L1 JAK1 PRDM6

Column: leu2015107x2.xls-filtered-variants_cosmic_normaf-add_genes
Caption: Click here for additional data file
Genes (312): NDUFAF5 DARS2 ALAS2 SLC46A1 VSIG10L ZBTB4 SGSM3 SNCG CCDC169-SOHLH2 CKM OGG1 LYPD4 SWSAP1 PPID PRKD2 MPND TTC36 LRIT2 NSDHL TMEM52 PLPBP AP2A2 CXCL16 NAPRT TMT1B TMEM38A GDI1 EMC8 TLCD3A ATP6V1B1 TPPP2 CHRNA10 PTPN7 ZNF629 POLR3G RNASE4 PSMD9 LUC7L SLC12A2 DENND2C TMEM69 CRELD2 SRA1 ORC4 PIK3IP1 DNAJC16 KCNK15 ATG4B CCDC25 KCNH1 TEX12 VILL PLXNA3 ZDHHC5 PIERCE1 HDLBP RELB SREK1IP1 SLC5A10 SYNPO WDR73 VPS37C NTMT1 SPATA2L ETV2 SPDEF VSIG2 TOR3A TOR1A SMIM8 MYO1E CHAD MTMR1 LRRN3 TMEM184A XKR4 TTC19 SYP PIP5K1C EXOG RUSC2 COMT VAX1 ZNF547 DDX49 RHOC SYN1 EPOR GLB1L2 HELZ2 NTAN1 VASH2 POLR1D TMEM63A NIT1 CYB561A3 TMEM175 TMEM86B SH2D2A PEDS1-UBE2V1 ZCCHC8 CRYGA NUDC MOCS1 PLAA RGPD2 PI4KB MACROD1 PLEKHG4B SLC25A11 ENKUR RALGDS TRMT10A RPL3L USP42 VPS11 ELP5 SLC35A2 PCDH12 TRAM2 LENG1 TMED8 FAM180B YPEL3 SH3BGRL TMIE NPC1 SARNP MAPKAPK3 ZCWPW1 FAM47E-STBD1 TNNI3K GALP TMEM101 CSDE1 KEL PLP2 INHA POLR2E IRX2 ZNHIT3 PDXDC1 PUS3 LGALS2 SLIT2 TLX2 GNG13 SULT1A2 MAPK8IP1 RABEP2 LZTFL1 CACFD1 THBS1 HACD2 KCNK16 TPCN1 TRABD2A TAF9 TNNI3 TRIP13 FNBP4 REV1 ARHGAP45 TSSC4 COL4A4 MRPL2 NKX6-2 KCNAB2 KRT19 TSPAN19 SSH3 POPDC3 LGI4 REP15 TMC4 SCNN1D PRKCZ MYO7A NKAIN3 SOHLH1 TMEM160 MAPK15 PHOX2A SLC25A22 LARP1 SFI1 DTYMK HNRNPUL1 ARPIN-AP3S2 HSPA12A HSD11B2 TPM3 LIMS2 NOX5 HDAC5 TMEM94 SLC47A2 ACIN1 RER1 SH3GLB2 TRPV6 KDM4D PAN3 PHF21A ZSWIM7 UBC TIMELESS TRIM65 CRIP3 CORO7-PAM16 NANOS1 TENM1 PAX6 PCDHB8 ZNF865 PLEKHH2 PALM3 PNPO ZNF276 DOCK1 ECI2 SCN1B NOXA1 RGR CIMAP1A SIX5 TMEM204 RIMS4 NT5DC1 ZFYVE19 FAM219B PANK4 TBCE RASSF5 ZNF791 PMEL ESCO2 CDC20 ZNF804B PKD1L1 DOCK6 CARMIL2 LZTR1 YDJC TMX3 LRRC56 KCNK4 C2orf78 SLC39A2 RPS6KL1 MPEG1 IDUA R3HCC1L SSR3 RPL36 NSUN7 PTGDR2 CHAT FCHSD1 FGF11 AMN1 HMGXB3 RGL1 SDF4 TMEM231 MBD1 SUSD5 TAS1R1 TLE3 FLOT2 HEPN1 NFAT5 NF1 POLD1 TTC23 OGT WNT8B TRIM37 LIMD2 TECPR2 TENT2 LILRB5 ZNF718 THOC7 ATG13 GARIN5A SDCCAG8 ORAI3 DDX54 MYO15A RLN3 CCND3 C8orf82 TCAP RBL2 HOXD9 PRKD1 SCRIB KLC3 MALSU1 PA2G4 PRAM1 CXCR5 TSSK2 SGCA WDFY4 HCN2 RAVER1 TSFM DNAAF8 KRR1 SYCN

Column: leu2015107x8.xls-filtered-variants_reseq_nonrel-gene
Caption: Click here for additional data file
Genes (5): KRAS NRAS FLT3 PTPN11 CREBBP
